Paper: PMC7704928
Source: Rummagene, which extracts columns of genes from supplementary tables. Genes are given as human symbols even where the study used another organism, and not in the table's order.

Column: v1.xml-Table_2-Unnamed_0
Genes (23): ANK2 ASXL3 CDKN2A COL11A1 CSMD3 FSIP2 JAK2 LRP1B NAV3 NLRP3 PAPPA2 PCLO PIK3CG PTPRB PTPRT RB1 RELN SI SPTA1 STK11 TP53 ZFHX4 ZNF536
